Paper: PMC4487811 (part 3 of 4)
Source: Rummagene, which extracts columns of genes from supplementary tables. Genes are given as human symbols even where the study used another organism, and not in the table's order.

Column: mmc3.xlsx-siRE_enriched_geneLists-Unnamed_13
Genes (549): AADAT, ABCB1, ABTB2, ACTN1, ACTN2, ADCK2, ADD3, ADRB1, AFF3, AGBL5, AHRR, AKAP1, AKTIP, ALDH1A3, ALOX5, AMN1, ANGPT1, ANP32B, ANTXR2, AOAH, AP5B1, APBA2, ARFIP1, ARHGAP10, ARHGAP15, ARHGAP18, ARHGEF10, ARID1A, ARL17A, ARL9, ASAP1, ASCC2, ASNSD1, ASXL2, ATAD1, ATE1, ATP5PD, ATP9B, AURKA, AZI2, BAG4, BASP1, BCAS3, BCKDHA, BCL2L13, BEND3, BIRC6, BOD1L1, BPGM, BRIP1, CACNB4, CASS4, CAT, CAVIN2, CBLB, CCDC112, CCDC149, CCNI, CD200, CD53, CD68, CD79A, CDC42EP3, CDC42SE2, CDH24, CDK6, CDKN3, CELSR1, CHD7, CHMP2A, CHST11, CHSY1, CITED2, CLASP1, CLDN10, CLDN12, CLEC11A, CLEC12A, CLEC4D, CLINT1, CNTRL, COCH, COG1, COG4, COL23A1, COMMD8, COPB1, COQ2, CORO1C, COX15, CP, CRADD, CREG1, CRMP1, CTDSPL, CTHRC1, CTNNB1, CUTC, CUX2, CXCL8, CXCR4, CYTH3, DAB2, DAPP1, DARS1, DCAF5, DCPS, DCTN4, DENND10, DENND1A, DENND4A, DGCR6, DHX9, DISC1, DNAJA2, DNAJB14, DNAJB4, DNAJC5, DOCK2, DOCK4, DUSP5, DYNC1LI2, DYSF, EDIL3, EEPD1, EIF4A3, EIF4G2, EIF4G3, EIPR1, ELF1, ELK4, ELOVL3, ENOSF1, ENTPD1, EPC1, EPDR1, EPHA1, ERBIN, ERCC6, ERG, ERLIN1, ERO1A, ESF1, ETNK1, ETV6, EXT1, FAM120A, FAM131A, FAR2, FBXL5, FBXO22, FBXW11, FCGR1A, FGD4, FGFBP3, FHIT, FNBP1, FNDC3B, FOXN3, FRA10AC1, FRYL, FTO, GAB3, GALNTL6, GATAD1, GFI1, GGCX, GK, GLRX3, GNAS, GNG2, GPR132, GPR160, GPR84, GSN, GSTO1, GTF2B, GTF2H1, GTPBP10, GUCY1A1, H1-2, H1-5, H2AC11, H2AC20, H2AC6, H2BC11, H2BC12, H2BC18, H2BC21, H3C2, H4C13, H4C3, H4C8, H4C9, HBEGF, HBS1L, HDAC4, HERPUD2, HGF, HIPK1, HIPK3, HMGA2, HNRNPD, HNRNPF, HSPBAP1, IFI16, IFNGR1, IFNGR2, IFT56, IFT80, IGF1R, IGF2R, IK, IL17RA, IL1RAP, INO80D, INSR, INVS, IPCEF1, IQGAP1, IRAK3, IRF2BP2, ITM2B, JAG1, JAK1, KAT2B, KBTBD11, KCNIP1, KCNJ15, KCNN4, KDM1B, KIAA1958, KIAA2013, KIF2C, KIF3C, KLF6, KLHL2, KLHL6, KLLN, KPNA1, KY, LAMB1, LASP1, LAT2, LBR, LCLAT1, LDLR, LDLRAD3, LGALS3, LMTK2, LPP, LRP6, LRRC28, LYN, LYRM4, MACF1, MACROH2A1, MALSU1, MALT1, MAN2A1, MAP1LC3B2, MAPK1, MAST4, MB21D2, MBIP, MBNL1, MCTP1, MCTP2, MEF2D, MESD, MEST, METTL8, MFSD2A, MLLT10, MMS19, MOV10, MPV17, MRPL12, MRPS15, MSL1, MSRA, MXI1, MYADM, NADK, NANOS1, NAPG, NBR1, NCAPG2, NCK2, NCLN, NCOA4, NDUFA2, NDUFV2, NEGR1, NETO2, NF2, NFATC1, NFE2L2, NFIX, NFKB1, NFKBIA, NME7, NMT2, NOCT, NOLC1, NRAS, NRF1, NRP1, NSMAF, NSMCE2, NSUN2, NT5E, NUDT7, NUP107, NUP42, NUP54, NXT1, OGFRL1, ORAI2, OSBPL8, OXR1, P2RY2, PADI2, PAG1, PAIP2B, PARD3, PARP9, PBRM1, PCNX1, PDCD6, PDE3B, PDE4D, PDE4DIP, PDE8B, PDHA1, PDHB, PDIK1L, PDSS1, PDZD8, PECAM1, PELO, PFDN1, PFKFB3, PGD, PHACTR1, PHF12, PHLDA1, PIK3AP1, PIK3R1, PIP4P2, PIWIL4, PLA2G4A, PLAC8, PLAGL1, PLB1, PLCB1, PLIN2, PLSCR1, PLXNC1, POLR1A, POM121C, PPM1A, PPM1B, PRDM1, PRDM2, PRDM8, PRDX3, PREX1, PRKACB, PRPF18, PRRC1, PRSS12, PSEN1, PSMA1, PSTK, PTK2, PTK2B, PTPN1, PTPN13, PTPRE, QSOX1, RAB27A, RAB27B, RAB31, RABGEF1, RABGGTB, RALGPS1, RASA1, RASA2, RASGRP3, RASSF3, RASSF5, RBKS, RBM14-RBM4, RBM4, RBPJ, RELL1, RERE, RETREG1, RFX7, RGS1, RHOB, RHOH, RNF19A, RPS9, RPTOR, RTN4, RUNX1, RUNX2, S100A11, SAE1, SAMSN1, SAR1A, SAT1, SCARB1, SCCPDH, SCFD2, SDCCAG8, SELL, SEMA4D, SERINC5, SERPINB10, SERTAD2, SETMAR, SF3A3, SIAH1, SIK3, SIL1, SIPA1L2, SIRPA, SKA1, SKA3, SLA, SLC18A2, SLC20A2, SLC22A16, SLC23A2, SLC25A51, SLC31A1, SLC35B1, SLC35F2, SLC35H1, SLC38A10, SLC39A11, SLC9A8, SLCO5A1, SMAD3, SMARCD3, SMC3, SMYD3, SNAI1, SNTB1, SNX10, SNX11, SNX27, SP2, SPI1, SPINK2, SPPL2A, SPTBN1, SRBD1, SSH2, ST3GAL6, ST6GAL1, STARD3, STING1, STK10, STK17A, STK24, SUGT1, SYCE2, SYPL1, TAB1, TACO1, TARP, TBC1D1, TBC1D4, TBL1X, TBL1XR1, TCF12, TERF2, TESC, TEX30, TFDP1, TFRC, TGFBR1, TGFBR2, THADA, TKT, TLCD1, TMBIM4, TMEM107, TMEM165, TMEM170B, TMSB4X, TMX4, TNFRSF10A, TNFRSF21, TNKS, TOP1MT, TPK1, TPMT, TRA2B, TRAK1, TRAPPC9, TREM1, TRIB1, TRIM37, TRIQK, TSPAN15, TSPAN9, TTC21B, TTC7A, TTC7B, TTI2, TTN, TTPAL, UBAC2, UBE2D1, UBE2H, UBE2Q2, UBXN2B, USP13, VAV3, VCL, VEZF1, VMP1, VRK1, WAPL, WDFY3, WDHD1, WDR11, WIPF1, ZFP64, ZHX2, ZNF124, ZNF141, ZNF277, ZNF395, ZNF407, ZNF438, ZNF446, ZNF487, ZNF518A, ZNF592, ZNF784, ZNHIT2, ZNRF1, ZYG11B

Column: mmc3.xlsx-siRE_enriched_geneLists-Unnamed_15
Genes (2011): AAAS, AAK1, ABCD3, ABHD3, ABI1, ABL1, ABL2, ABLIM1, ABRACL, ABRAXAS2, ABT1, ABTB1, ACAA1, ACAD11, ACBD5, ACCS, ACER3, ACOX3, ACP3, ACRBP, ACSL1, ACSL5, ACSS1, ACTB, ACTL6A, ACTR2, ACTR3, ACYP2, ADAM12, ADAM9, ADAMTS3, ADAP1, ADARB1, ADAT3, ADCK2, ADCY7, ADD3, ADGRA2, ADGRA3, ADIPOR1, ADK, ADORA3, ADPRH, ADRB1, ADRB2, AFF3, AFG2A, AFTPH, AGA, AGAP2, AGTRAP, AHCYL2, AHDC1, AIDA, AK2, AKAP11, AKAP13, AKAP7, AKIRIN2, AKNA, ALDH2, ALG1L2, ALOX5, AMPD2, AMPD3, AMZ2, ANAPC15, ANK2, ANKDD1A, ANKH, ANKRD17, ANKRD33B, ANKRD36, ANKRD42, ANKRD44, ANLN, ANO10, ANO6, ANP32B, ANP32E, ANXA11, ANXA6, AOAH, AP1B1, AP1S2, AP2A1, AP3M2, AP4M1, APBB1IP, APEX2, APLP2, APOA1, APOL6, APP, ARAP1, ARC, ARF1, ARF3, ARF4, ARF6, ARHGAP10, ARHGAP12, ARHGAP15, ARHGAP22, ARHGAP25, ARHGAP26, ARHGAP30, ARHGAP9, ARHGDIB, ARHGEF2, ARHGEF3, ARHGEF40, ARHGEF6, ARID1A, ARID1B, ARID4A, ARID4B, ARL11, ARL16, ARL2BP, ARL3, ARL6IP5, ARL8B, ARMC2, ARPC3, ARPC4, ARPC4-TTLL3, ARRB1, ARRDC2, ARRDC3, ARSA, ARSG, ASAP1, ASB7, ASIC1, ASPHD2, ASTE1, ASTN2, ASXL2, ATAD2B, ATF6, ATG10, ATG13, ATG4C, ATG5, ATG7, ATOSA, ATOSB, ATP10D, ATP13A1, ATP2A2, ATP2B4, ATP2C1, ATP5MC1, ATP6AP2, ATP6V0B, ATP6V0D1, ATP6V1A, ATXN10, ATXN2, ATXN7, ATXN7L1, AVPI1, AZI2, B4GALT1, B9D2, BANK1, BATF, BAZ1A, BBS10, BBS4, BCAS3, BCAT1, BCKDHA, BCKDHB, BCL11A, BCL2, BCL6, BCOR, BCR, BEGAIN, BET1L, BHLHE40, BICD2, BID, BIK, BLTP3A, BLVRA, BLZF1, BMAL1, BMP2K, BMP8B, BMPR1A, BNIP2, BNIP3L, BRD4, BRIX1, BROX, BST1, BTBD1, BTD, BTG1, BTK, BZW1, C1GALT1, C1GALT1C1, C1QTNF4, C1QTNF6, C1RL, C3, CA8, CAB39L, CABLES1, CACNA1C, CALML4, CAMKK2, CAPZB, CARD8, CASP2, CASP8, CAT, CAVIN2, CBL, CBR4, CBX4, CBX8, CC2D2A, CCDC126, CCDC13, CCDC137, CCDC18, CCDC22, CCDC6, CCDC62, CCDC97, CCNB1, CCND2, CCND3, CCNG1, CCNG2, CCNY, CCR1, CCSAP, CD180, CD2AP, CD300A, CD300LF, CD34, CD37, CD4, CD44, CD46, CD47, CD53, CD59, CD79A, CD84, CDC123, CDC14A, CDC26, CDC42, CDC42EP3, CDC5L, CDCA7L, CDK1, CDK17, CDK6, CDK7, CDKN2AIP, CDYL, CEACAM21, CEACAM6, CEBPE, CELF2, CENPA, CENPP, CENPU, CEP192, CEP43, CEP55, CEP57, CEP63, CEP68, CEP72, CEP85, CEP95, CERS4, CERS6, CFAP210, CFLAR, CHCHD4, CHCHD5, CHD1L, CHD6, CHD9, CHEK2, CHGB, CHIC2, CHKA, CHMP1B, CHMP2B, CHMP6, CHMP7, CHP1, CHRAC1, CHST11, CHST12, CHURC1-FNTB, CIB1, CIITA, CIP2A, CITED2, CKAP2, CKAP2L, CLASRP, CLDND1, CLHC1, CLIC4, CLINT1, CLK4, CLN8, CLPB, CLTA, CMC1, CMIP, CMSS1, CMTM3, CMTM4, CMTM6, CMTR2, CNDP2, CNFN, CNKSR3, CNOT1, CNOT10, CNOT2, CNOT8, CNPY3, CNST, CNTRL, COL18A1, COL23A1, COL4A6, COMMD3, COMMD9, COMT, COPA, COPG1, CORO1C, COX6A1, CPD, CPEB3, CPM, CPSF6, CPT1A, CRACD, CRADD, CRCP, CREB3, CREB3L1, CREB3L2, CRELD2, CREM, CRTC3, CSE1L, CSF1R, CSGALNACT2, CSKMT, CSNK1A1, CSRP2, CTDP1, CTDSPL, CTH, CTHRC1, CTIF, CTNNAL1, CTSB, CTSC, CTSH, CTSS, CUEDC2, CUL2, CUX1, CWC15, CWC22, CXCL8, CXCR4, CYB5R4, CYBB, CYBRD1, CYC1, CYRIB, CYSLTR1, CYTIP, DAGLA, DAP, DAPK2, DCAF13, DCAF16, DCTD, DCTN4, DCUN1D1, DDIT4, DDX24, DDX47, DDX5, DDX6, DEF6, DEGS1, DENND10, DENND1A, DENND1C, DENND3, DEPDC5, DEPDC7, DERL1, DET1, DGKG, DGKZ, DGUOK, DHDDS, DHRS4, DHTKD1, DHX15, DHX35, DHX40, DHX8, DIP2A, DIPK1A, DISC1, DLEU7, DLGAP3, DLGAP4, DLST, DLX4, DNAAF4, DNAAF5, DNAJB12, DNAJB6, DNAJC1, DNAJC12, DNAJC13, DNAJC3, DNASE2, DNM2, DNMT3A, DNTTIP1, DOCK10, DOCK2, DOCK4, DOLPP1, DOP1B, DPEP2, DPY19L1, DPY30, DPYSL2, DRAXIN, DRC8, DSN1, DSTYK, DTNBP1, DUSP22, DUSP3, DYM, DYNC1I2, DYNC1LI1, DYRK1A, DYRK2, DYRK4, DZIP3, E2F3, E2F7, EAF2, EBF4, ECT2, EED, EEF1E1, EEIG1, EEPD1, EFCAB11, EFCAB13, EFNA3, EFTUD2, EHBP1L1, EHD1, EID2, EIF2A, EIF2AK1, EIF2B1, EIF2B2, EIF3H, EIF3M, EIF4A3, EIF5, EIF5A2, EIPR1, ELAVL1, ELF1, ELK3, ELOVL6, ELP2, EMC9, EME1, EMG1, EMILIN2, EML2, EML4, ENC1, ENDOV, ENO1, ENOSF1, ENSA, ENTPD1, ENTPD4, ENTREP3, ENY2, EP300, EPB41L5, EPHA1, EPHB6, EPM2AIP1, EPS15L1, EPS8, ERC1, ERF, ERI3, ERN1, ERP29, ESAM, ESCO1, ETAA1, ETV5, ETV6, EVI2B, EVL, EXOC2, EXOC3, EXOC4, EXOC6, EXOC7, EXOSC1, EXOSC10, EXOSC9, EXT1, EXTL2, EYA3, FADS2, FAF1, FAF2, FAM107B, FAM110A, FAM117A, FAM120A, FAM120AOS, FAM168A, FAM184B, FAM185A, FAM193A, FAM204A, FAM220A, FAM32A, FAM43A, FAM53B, FAM76B, FAM91A1, FANCA, FANCF, FAR1, FAR2, FAU, FBRSL1, FBXL13, FBXL20, FBXO28, FBXO34, FBXW11, FBXW2, FBXW7, FCGR1A, FCGR2A, FCHO2, FCHSD2, FDXR, FECH, FGD3, FGGY, FHIP2A, FHIT, FHL2, FIGNL1, FILIP1L, FKBP1A, FLI1, FLNA, FLNB, FMNL2, FNBP1L, FNDC3B, FNTB, FOSL2, FOXJ2, FOXN2, FOXN3, FOXO3, FOXP1, FOXP2, FRAT2, FRRS1, FRYL, FTL, FURIN, FYB1, FYCO1, FYN, FZD6, FZD7, G2E3, G3BP1, GAB2, GAB3, GABPA, GADD45A, GALK1, GALK2, GALNT10, GALNT2, GALNT3, GALNT6, GALNTL6, GAPT, GAPVD1, GAS7, GASK1A, GATAD1, GBE1, GBF1, GCC2, GDI2, GDPGP1, GFOD1, GGA1, GGCT, GGPS1, GGTA1, GHITM, GHRL, GINS4, GIT2, GLA, GLI3, GLI4, GLIPR1, GLRX, GM2A, GMDS, GMEB1, GMIP, GNAI1, GNAI2, GNAI3, GNAQ, GNG7, GNPNAT1, GNPTAB, GOLGA3, GOLGA4, GOLGA5, GOLIM4, GOT1, GPBP1, GPBP1L1, GPCPD1, GPD1L, GPNMB, GPR108, GPR137C, GPR141, GPR155, GPR65, GPRC5C, GPX1, GRB2, GRK2, GRK3, GSK3B, GSN, GSTM4, GSTO2, GTF2E2, GTF2F2, GTF2H1, GTF2H3, GTF2IRD1, GTSF1, GUSB, GXYLT1, GYPC, H2AZ2, H2BC17, HAAO, HACD2, HACL1, HAX1, HCLS1, HDAC2, HDAC4, HDAC9, HEATR3, HEATR5A, HEATR6, HELZ, HERC1, HERC3, HERPUD1, HERPUD2, HES1, HGS, HIPK2, HIVEP3, HK1, HLF, HMGA2, HMGCL, HMGCS1, HMGN2, HMOX2, HNRNPC, HNRNPH2, HNRNPK, HNRNPUL1, HNRNPUL2, HOMER2, HOPX, HOXA13, HPS5, HRH2, HSCB, HSF2BP, HSPA8, HSPD1, HSPE1, HSPG2, HTRA3, IBA57, IBTK, ICE1, IDH2, IER5, IER5L, IFI27L1, IFIH1, IFITM1, IFNAR1, IFNGR1, IFNGR2, IGF1R, IGF2BP2, IGF2R, IKBKB, IKBKE, IKZF1, IKZF4, IL10RA, IL16, IL18BP, IL1B, IL6R, IMMP2L, IMPA2, INCENP, ING1, ING2, INO80, INO80C, INPP4A, INPP5A, INPP5D, INPP5F, INSIG1, INTS9, IPMK, IPO9, IQCB1, IQGAP1, IQGAP2, IQSEC1, IQSEC3, IRAG2, IRAK2, IRAK4, IRF2, IRF2BP2, IRF2BPL, IRF5, IRF7, ISG20L2, ITFG1, ITFG2, ITGA3, ITGA4, ITGA5, ITGA6, ITGA9, ITGAV, ITGB1, ITM2C, ITPA, ITPKB, ITPR1, ITPR2, ITPRID2, ITPRIP, ITSN1, ITSN2, IVNS1ABP, IWS1, JAK1, JARID2, JCAD, JDP2, JKAMP, JMJD1C, JUNB, JUP, KAT5, KAT6A, KAT6B, KATNAL2, KATNIP, KBTBD8, KCMF1, KCNIP1, KCNJ15, KCNQ5, KCTD15, KCTD7, KDM1B, KDM2B, KDM4B, KDR, KIAA0232, KIF14, KIF18B, KIF21B, KIF26B, KIF2C, KIF3C, KIF5B, KIT, KLC1, KLF11, KLF16, KLF9, KLHL26, KLHL27, KLHL28, KLHL36, KLHL6, KLLN, KLRG2, KMT5A, KNTC1, KPNA4, KPNB1, KRCC1, KSR1, L3HYPDH, L3MBTL2, LACTB2, LAIR1, LAMP1, LAMTOR2, LAPTM4A, LCORL, LCP1, LCP2, LCTL, LDB1, LDHB, LEMD2, LEPROT, LGALS3, LGALS9, LHFPL2, LIG3, LILRA1, LIMD1, LIMD2, LIMK1, LIMS1, LIN7B, LINS1, LLGL2, LMBR1, LMBRD2, LMCD1, LMO1, LMO2, LNP1, LNX1, LPAR5, LPCAT1, LPCAT2, LPIN1, LPIN2, LPO, LPP, LRIG2, LRP3, LRPAP1, LRRC25, LRRC34, LRRC37A3, LRRC59, LRRC8A, LRRC8C, LRRC8D, LRRFIP1, LRRK1, LRTOMT, LTA4H, LTC4S, LUC7L3, LUZP1, LY75, LY75-CD302, LYN, LYRM2, LYRM4, LYST, MACF1, MAFG, MAGEF1, MALT1, MAML1, MAML3, MANBAL, MAP1S, MAP3K14, MAP3K3, MAP3K7, MAP3K8, MAP4K4, MAP4K5, MAP7, MAPK1, MAPKAP1, MAPKAPK3, MAPRE2, MARCKS, MARCKSL1, MARVELD1, MASTL, MAX, MBD5, MBOAT7, MBP, MBTD1, MCCC1, MCL1, MCM5, MCM6, MCM7, MCTP1, MDH1, MDM4, MECR, MED1, MED10, MED12L, MED26, MED8, MEF2A, MEF2C, MEF2D, MEGF9, MERTK, METAP1, METAP2, METTL25B, METTL4, MFN2, MGAT2, MGAT5, MGST2, MIA3, MICAL2, MICU1, MID1IP1, MINDY1, MINDY3, MKI67, MLEC, MLH1, MLKL, MLXIP, MMADHC, MND1, MOB2, MOB3A, MON2, MORC3, MPDU1, MPHOSPH6, MPND, MPP1, MPV17, MPZ, MRC2, MRPL18, MRPL27, MRPL3, MRPL33, MRPL49, MRPS18A, MRPS23, MRPS30, MRPS6, MRTFA, MS4A14, MSH6, MSI2, MSL1, MSL2, MSRA, MSRB3, MTERF3, MTHFD2, MTMR14, MTMR4, MXI1, MYB, MYCBP2, MYD88, MYH9, MYL12A, MYL12B, MYLIP, MYLK2, MYO10, MYO18A, MYO9A, MZT1, NAA25, NAA50, NABP1, NADK, NAIF1, NANS, NAT1, NAV1, NBAS, NBPF1, NBPF10, NCAPG, NCAPG2, NCAPH, NCBP1, NCEH1, NCF1, NCF2, NCKAP1L, NCKAP5L, NCOA1, NCOA4, NCOA7, NCOR2, NCSTN, NDFIP2, NDRG1, NDUFB4, NDUFB5, NDUFV1, NDUFV2, NEK11, NEK4, NEK6, NET1, NEU3, NEURL1, NF1, NFAM1, NFATC2, NFATC3, NFE2L2, NFIC, NFKB1, NFKBIA, NFX1, NFYB, NFYC, NGDN, NGRN, NHSL1, NIBAN1, NINJ2, NIPBL, NKX2-3, NLRC4, NME6, NME7, NMNAT3, NMRK1, NOA1, NOC3L, NOD1, NOG, NOS2, NOTCH2, NPC1, NPR2, NPR3, NR3C2, NR4A2, NRBF2, NRF1, NRGN, NRIP3, NRP1, NRXN2, NSFL1C, NSMCE2, NT5DC3, NUCB1, NUDCD1, NUDT15, NUDT16, NUDT22, NUDT3, NUMA1, NUMB, NUP153, NUP155, NUP214, NUP35, NVL, NXF1, OAZ2, OBI1, OCIAD2, OCLN, OGFR, OPHN1, ORC4, ORMDL2, OS9, OSBPL11, OSGIN2, OSTF1, OTOP2, OTUD5, OTULIN, OXLD1, OXSR1, P2RX4, P2RY2, P2RY6, P3H1, P4HA1, PABPC1, PACC1, PACRGL, PACSIN2, PAFAH1B2, PAFAH1B3, PAK1, PAK6, PAPOLG, PAPSS1, PARD6G, PARG, PARL, PARP10, PARVB, PBX3, PCBP1, PCF11, PCNP, PCSK6, PCYOX1L, PDE4B, PDE4D, PDE4DIP, PDE7A, PDE8A, PDE9A, PDGFA, PDK2, PDLIM5, PDPK1, PEAK1, PELI3, PELO, PER3, PEX14, PEX26, PFDN5, PGK1, PGS1, PHACTR1, PHACTR2, PHB1, PHB2, PHC1, PHC2, PHF2, PHF20, PHF21A, PHKB, PHTF1, PI4K2A, PI4K2B, PI4KA, PICALM, PIGB, PIGT, PIGV, PIK3AP1, PIK3C2A, PIK3C2B, PIK3CD, PIK3R1, PIK3R2, PIK3R3, PIK3R5, PILRB, PINX1, PIP4K2A, PIP5K1B, PITPNM2, PKIB, PKIG, PKN1, PLA2G4A, PLAGL1, PLB1, PLCB1, PLCG1, PLCG2, PLCL2, PLEC, PLEKHB2, PLEKHG3, PLEKHM2, PLEKHO1, PLEKHO2, PLSCR1, PLXNC1, PMAIP1, PMFBP1, PML, PMS2, PNISR, PNN, PNP, PNRC1, POC5, PODXL2, POFUT3, POLD3, POLD4, POLR2B, POLR2G, POLR2J, POLR2J2, POLR3A, POLR3GL, POM121, POM121C, POU4F1, PPARD, PPCDC, PPFIA4, PPHLN1, PPIF, PPIL2, PPM1B, PPM1D, PPM1F, PPM1K, PPP1CB, PPP1R12A, PPP1R15A, PPP2R1A, PPP2R3C, PPP2R5A, PPP2R5E, PPP3R1, PPP4R1, PPP4R3B, PPP5C, PPP6R1, PRAG1, PRDM1, PRDM2, PREX1, PRICKLE1, PRIM2, PRKAG2, PRKAR1A, PRKAR1B, PRKCA, PRKCB, PRKCH, PRKX, PRMT7, PROCA1, PRORP, PROS1, PRP4K, PRPF4, PRR14L, PRR19, PRR5L, PRUNE1, PSAP, PSD3, PSMA1, PSMB3, PSMD7, PSTPIP1, PSTPIP2, PTAFR, PTCD2, PTDSS1, PTGER2, PTGER4, PTGIR, PTK2, PTK2B, PTPN1, PTPN2, PTPN22, PTPN23, PTPN4, PTPN6, PTPN7, PTPRA, PTPRC, PTPRE, PTPRG, PTPRJ, PUS7L, PWWP2B, PYCR2, PYGB, QKI, QPCTL, QTGAL, QTMAN, RAB11FIP1, RAB11FIP3, RAB11FIP4, RAB12, RAB14, RAB1A, RAB1B, RAB20, RAB28, RAB2B, RAB31, RAB37, RAB3GAP2, RAB3IL1, RAB44, RAB5A, RAB5C, RAB6A, RAB6B, RAB8A, RABGEF1, RABGGTA, RAC1, RAC2, RACGAP1, RAD1, RAD51B, RAD52, RAD54L2, RALB, RALBP1, RALGAPA2, RALGDS, RAMAC, RANBP1, RANBP9, RAPGEF1, RAPGEF4, RASA2, RASA4, RASAL2, RASGRP3, RASL11B, RASSF2, RASSF3, RBBP4, RBBP8, RBM14, RBM14-RBM4, RBM33, RBM38, RBM8A, RCAN1, RCC1, RCSD1, RDH10, RECQL, RECQL5, REEP5, RELCH, RELL1, RERE, RET, RETREG1, REV3L, RFC1, RFC5, RFX2, RFX3, RGCC, RGMB, RGS10, RGS2, RGS9, RHOBTB3, RHOC, RHOG, RHOQ, RHOU, RIC8A, RIOK1, RIOK2, RIOK3, RIPK2, RMI1, RNF111, RNF13, RNF130, RNF144A, RNF145, RNF157, RNF175, RNF20, RNF213, RNF216, RNF24, RNF8, RPE, RPL13, RPL22L1, RPL27A, RPL28, RPL30, RPL34, RPL36A, RPL36A-HNRNPH2, RPL36AL, RPL37A, RPL7, RPN2, RPRD2, RPS11, RPS15, RPS19, RPS19BP1, RPS3, RPS6KA2, RPS6KC1, RPTOR, RREB1, RRP12, RSBN1L, RSRC2, RTCA, RTN4, RTTN, RUMY1, RUMY2, RUMY4, RUNX1, RXRA, RYBP, S100A11, S1PR4, SACM1L, SAMD3, SAMD8, SARNP, SASH3, SATB1, SCAF11, SCAF8, SCAMP1, SCAMP4, SCARB1, SCCPDH, SCD5, SCFD2, SCMH1, SCYL1, SDCCAG8, SDHAF1, SDHAF3, SDHD, SEC11A, SEC14L1, SEC22B, SEC23IP, SEC24D, SEC63, SELENON, SEMA4D, SERHL2, SERINC1, SERP1, SERPINB1, SERPINB6, SERPINH1, SERTAD2, SETD1B, SFMBT1, SFMBT2, SFPQ, SFT2D1, SFXN1, SFXN2, SFXN5, SGCB, SGK1, SGK3, SGMS1, SGO2, SGPL1, SH2B3, SH3BP1, SH3BP2, SH3BP5, SHB, SHH, SHISAL2A, SHQ1, SIAE, SIAH1, SIGLEC12, SIGLEC15, SIN3A, SIPA1L3, SIRPB1, SIRPD, SKP2, SLA, SLAIN1, SLC12A7, SLC16A3, SLC16A6, SLC1A3, SLC1A4, SLC23A2, SLC25A12, SLC25A16, SLC25A24, SLC25A25, SLC25A32, SLC25A45, SLC25A51, SLC27A3, SLC29A3, SLC2A1, SLC2A5, SLC33A2, SLC35A1, SLC35A5, SLC35D4, SLC35E1, SLC35E2B, SLC38A10, SLC38A12, SLC39A11, SLC39A6, SLC43A1, SLC43A2, SLC43A3, SLC61A1, SLC66A2, SLC67A1, SLC6A6, SLC6A9, SLC75A1, SLC7A6, SLC7A6OS, SLC9A1, SLC9A7, SLC9A8, SLCO5A1, SLK, SMAD2, SMAD3, SMC3, SMN1, SMNDC1, SMPD1, SMPDL3B, SMURF1, SMYD3, SNAI3, SNRNP27, SNRPD2, SNX10, SNX29, SNX30, SNX9, SORL1, SOX4, SPAG9, SPARC, SPATC1, SPEN, SPG7, SPIRE1, SPN, SPOP, SPOPL, SPRY1, SPRYD3, SPTBN1, SPTLC2, SPTY2D1, SRD5A3, SRF, SRGAP3, SRGN, SRP72, SRPK2, SRRT, SRSF11, SSH2, ST3GAL1, ST3GAL5, ST3GAL6, ST6GAL1, ST7, ST8SIA4, ST8SIA5, STAM, STAMBP, STAT2, STAT6, STAU2, STEAP3, STIL, STIM1, STIMATE, STIMATE-MUSTN1, STK32B, STK4, STMN1, STOM, STOML1, STON2, STRN4, STT3B, STX12, STX3, STX5, STX7, SUB1, SUMO1, SUMO2, SUPT16H, SUPT3H, SUSD1, SUSD6, SUV39H2, SV2A, SVIL, SWAP70, SWSAP1, SWT1, SYF2, SYK, SYNE3, SYNGR1, SYS1, SYT1, SYTL2, SZT2, TAB2, TADA1, TADA3, TAF15, TAF2, TAF5, TAGAP, TALDO1, TARS1, TBC1D1, TBC1D5, TBC1D7, TBC1D9B, TBCC, TBL1XR1, TBX1, TBX6, TBXAS1, TCEA3, TCEANC2, TCERG1, TCP1, TCP11L1, TCTN3, TDP1, TDRD7, TECPR1, TEF, TENT2, TENT5C, TEPSIN, TESC, TESK1, TESK2, TET2, TET3, TEX2, TFB2M, TFEB, TFG, TFRC, TGDS, TGFBRAP1, TGIF1, THADA, THAP12, THAP2, THEMIS2, THUMPD3, TIAM1, TIMM10, TIMM8B, TIMP2, TIPE1, TKT, TLE4, TLK1, TLN1, TLR2, TM2D1, TM6SF1, TMBIM6, TMC6, TMCC1, TMED10, TMED5, TMEM116, TMEM140, TMEM14C, TMEM163, TMEM164, TMEM165, TMEM217, TMEM222, TMEM230, TMEM238, TMEM33, TMEM43, TMEM59, TMEM64, TMEM71, TMEM87B, TMEM91, TMEM92, TMEM9B, TMOD2, TNFRSF10B, TNFSF10, TNFSF13B, TNFSF4, TNIP1, TNK2, TNKS, TOB1, TOGARAM1, TOMM40L, TOMM5, TOP1, TOR1A, TOX, TOX4, TP53I3, TPBG, TPCN2, TPD52L2, TPM3, TPP2, TPST2, TRAF1, TRAF3, TRANK1, TRAPPC12, TRAPPC6B, TRAPPC9, TRDMT1, TREM1, TRERF1, TRIB1, TRIM33, TRIM41, TRIM44, TRIO, TRIOBP, TRIP10, TRMT1L, TRMT2A, TRNT1, TRPT1, TSC22D1, TSEN34, TSHZ1, TSLIG1, TSN, TSPAN14, TSPAN15, TSPAN18, TSPAN5, TSPAN7, TTC1, TTC32, TTC39C, TTC7A, TTC7B, TTC9C, TTF2, TTI1, TTLL1, TTYH2, TUBA1B, TUBA1C, TUBB4A, TUBGCP2, TWSG1, TXNDC16, TXNIP, TXNRD1, TXNRD2, UBAC2, UBAP2L, UBASH3B, UBE2E1, UBE2J2, UBE2S, UBE2Z, UBN2, UBR2, UBXN1, UBXN2B, UCP2, UCP3, UFC1, UFL1, UGGT1, UNK, UPF2, UPK3A, URB1, URGCP, URGCP-MRPS24, URI1, USF1, USP15, USP20, USP24, USP3, USP32, USP53, UTP23, UTP25, UVRAG, VAC14, VAMP5, VAMP8, VAPA, VASH1, VASP, VAV1, VAV3, VCL, VDAC2, VDR, VILL, VMP1, VPS13D, VPS26A, VPS26C, VPS8, VRK2, VTI1B, VWDE, WARS1, WASF3, WASHC4, WASHC5, WDR27, WDR37, WDR43, WDR7, WDR70, WDR89, WDSUB1, WDTC1, WHAMM, WIPI1, WNK1, WNT5B, XBP1, XKR9, XPO1, XPO7, XRCC4, XRN1, XRN2, XXYLT1, YDJC, YES1, YJU2, YME1L1, YPEL1, YTHDF3, YWHAB, YWHAG, YWHAZ, YY1, ZAP70, ZBED11, ZBED3, ZBTB16, ZBTB35, ZBTB47, ZBTB6, ZC3H12D, ZDHHC14, ZDHHC16, ZDHHC3, ZDHHC5, ZDHHC7, ZFAND5, ZFAND6, ZFAT, ZFC3H1, ZFHX3, ZFP36L2, ZFP62, ZHX1, ZKSCAN4, ZMIZ1, ZMYND11, ZMYND8, ZNF175, ZNF219, ZNF226, ZNF227, ZNF230, ZNF235, ZNF248, ZNF251, ZNF267, ZNF277, ZNF280D, ZNF284, ZNF318, ZNF337, ZNF341, ZNF385A, ZNF394, ZNF395, ZNF397, ZNF438, ZNF44, ZNF45, ZNF451, ZNF484, ZNF485, ZNF496, ZNF512, ZNF518A, ZNF519, ZNF561, ZNF564, ZNF574, ZNF609, ZNF618, ZNF646, ZNF652, ZNF655, ZNF668, ZNF672, ZNF684, ZNF695, ZNF710, ZNF766, ZNF778, ZNF789, ZNF804A, ZNF827, ZNF862, ZNFX1, ZNG1A, ZNG1B, ZNG1F, ZNRF1, ZP3, ZUP1, ZYX

Column: mmc3.xlsx-siRE_enriched_geneLists-Unnamed_17
Genes (1144): AAK1, ABCB10, ABCF3, ABI1, ABTB2, ACBD6, ACCS, ACP2, ACSL1, ACTR1A, ACTR2, ACTR3, ACTR6, ACVR2B, ADAM12, ADAM8, ADAR, ADAT2, ADD3, ADNP, ADRB1, AFF2, AFF3, AGA, AHSA1, AK4, AKAP8, AKAP8L, ALCAM, ALDH3B1, ALG10, ALG10B, ALOX5, ALOX5AP, AMPD3, ANAPC15, ANGPT1, ANKH, ANKRD12, ANKRD28, ANKRD33B, ANKRD46, ANKS1A, AP2B1, AP2S1, AP3S2, AP4B1, AP5B1, AP5S1, APBA2, APBB1IP, APTX, ARF4, ARHGAP10, ARHGAP21, ARHGAP22, ARHGAP25, ARHGEF6, ARID1A, ARID3B, ARL1, ARL15, ARL3, ARL5A, ARL5B, ARL6IP6, ARMC1, ARMC2, ARMC8, ARPC1B, ARSB, ARSG, ASAP1, ASPH, ATE1, ATF7IP, ATF7IP2, ATG10, ATG13, ATG3, ATM, ATOSA, ATP11B, ATP2B4, ATP5IF1, ATP5MC2, ATP5MC3, ATP6V0A2, ATP6V1A, ATP6V1C1, ATP8A1, ATXN7, ATXN7L1, AURKC, AZIN1, B3GNT5, B4GALT1, B4GALT5, BAALC, BABAM2, BAHCC1, BANP, BATF, BAZ1A, BAZ2B, BCAS3, BCL11A, BCL6, BCL9L, BID, BLM, BLTP1, BLTP3A, BLZF1, BMS1, BORCS5, BPNT1, BRF2, BRIP1, BRPF1, C1GALT1, C3AR1, CA2, CAB39, CACNA1C, CACUL1, CALHM6, CALM1, CALM2, CAMK1D, CAMK2D, CAMKMT, CAND1, CAPG, CASP10, CASP3, CAT, CC2D1B, CCDC12, CCDC6, CCDC88C, CCDC97, CCNC, CD34, CD38, CD44, CD48, CD83, CD96, CDC123, CDC14A, CDC27, CDC73, CDCA3, CDCA7L, CDH20, CDK12, CDK17, CDK5RAP3, CDKN1B, CDKN2AIP, CDKN2C, CENPF, CENPU, CEP192, CEP350, CEP41, CEP44, CEP70, CEP83, CEP85L, CERS6, CFAP97, CFLAR, CFP, CHCHD3, CHD6, CHIC2, CITED2, CKS2, CLASP1, CLDN10, CLEC12A, CLEC4E, CLP1, CLPB, CLTC, CMIP, CMSS1, CMTM6, CNKSR3, CNNM2, CNNM4, CNOT4, CNST, COA1, COA7, COASY, COL14A1, COL23A1, COMMD2, COPS2, COPZ1, COTL1, COX16, COX7A2L, CPNE2, CPSF3, CRACD, CREB3L2, CREBZF, CRLF3, CRLS1, CRY1, CSDE1, CSE1L, CSKMT, CST7, CSTF2T, CTBP2, CTDSPL, CTH, CUEDC2, CUL1, CUX2, CWC27, CXCR4, CYP20A1, CYP2R1, CYRIA, CYTH1, CYTH3, CYTIP, DAB2, DAPK2, DARS1, DBI, DCP1A, DCUN1D4, DENND1A, DENND3, DENND5A, DEPDC1B, DFFA, DGCR2, DHRS11, DHRS3, DHRS7, DLD, DNAH14, DNAJA2, DNAJB5, DNAJB6, DNAJC1, DNAJC2, DNMBP, DOHH, DPAGT1, DPM2, DRAM1, DTNB, DTNBP1, DUS3L, DUSP19, DUSP5, DUSP7, DYNLT5, EAF1, ECHDC1, EEPD1, EFCAB7, EFEMP2, EFNB2, EFTUD2, EGR2, EHHADH, EIF1B, EIF2AK3, EIF2B4, EIF4G2, EIF5A2, ELK3, ELMO1, ELOC, EMB, EMILIN2, EMP1, ENTPD1, ENTPD7, ENY2, EPC1, EPG5, EPN2, ERAL1, ERC1, ERCC5, ERH, ERICH1, ERO1A, ERO1B, ESF1, ETFDH, ETS2, EVI2A, EVI2B, EVI5, EVL, EXD2, EXOC1, EXTL3, EZR, FAF2, FAM107B, FAM117B, FAM149B1, FAM168A, FAM185A, FAM216A, FAM53B, FAM78A, FAM8A1, FASTKD1, FBF1, FBXL13, FBXL17, FBXL4, FBXO15, FBXO32, FBXO8, FBXW11, FCGR1A, FERMT3, FHIT, FNBP1, FNDC3B, FNIP1, FNIP2, FOXN3, FOXO3, FOXP1, FSD1L, FTL, FTO, FTSJ3, FUT4, FXR1, GAB2, GAB3, GADD45B, GALK2, GALNT14, GALNT2, GALNTL6, GARNL3, GCNT1, GFM1, GFM2, GFOD1, GIT2, GLIPR1, GLS, GLUL, GMEB1, GNA13, GNAI1, GNG7, GNPTAB, GOLGB1, GOLIM4, GPALPP1, GPBP1, GPD2, GPN3, GPR141, GPR157, GPR160, GPR65, GPR85, GPT2, GRAMD1A, GRK2, GRK5, GSTA4, GTF2I, GYPC, H2AZ2, H2BC13, H4C5, HARBI1, HBP1, HECA, HERC4, HES1, HHEX, HIGD2A, HIPK1, HIVEP1, HK1, HMBOX1, HMG20A, HMGCR, HMGN3, HNRNPA1L2, HNRNPD, HNRNPF, HOPX, HS2ST1, HS6ST1, HSD11B1L, HSD17B11, HSD17B12, HSP90B1, HTATSF1, HTT, HUNK, HYCC2, ICA1, ICAM2, ICE2, IDE, IDI1, IDNK, IFFO2, IFIT1, IFNAR2, IFNGR1, IGBP1, IGF1R, IGFBP7, IKBKB, IKZF1, IL1RAP, IL6R, IMPA1, INO80B, INPP5F, INSIG1, INTS10, INTS9, IPCEF1, IPO4, IPO5, IQGAP1, IQGAP2, IQSEC3, IREB2, IRF2, IRF8, IRX3, ISY1, ISY1-RAB43, ITFG1, ITGA4, ITGB3BP, ITGB7, ITPR1, ITPR2, ITPRIP, IVD, JARID2, JPT1, KANSL2, KARS1, KAT6B, KAT7, KBTBD6, KCNIP1, KCNJ15, KCNQ5, KDM3A, KDM6A, KDR, KIF14, KIF18A, KIF20B, KIF21A, KIF5B, KIF9, KIFBP, KIT, KLF10, KLF2, KLHL2, KLHL20, KLHL33, KLHL6, KRABD3, KRABD5, KRR1, LAMP2, LAMTOR2, LARS2, LCP2, LDLRAD3, LGALS3, LGMN, LHFPL2, LIMK2, LIN54, LNX1, LOC391322, LONP2, LONRF1, LPAR1, LPGAT1, LPIN1, LPIN2, LRP5, LRRC34, LRRC37B, LRRC8B, LSG1, LTA4H, MAD1L1, MAGEF1, MAML3, MAP2K5, MAP3K8, MAPK1, MAPK13, MAST2, MAST4, MAT1A, MAT2B, MAX, MBD2, MBNL1, MBNL3, MBOAT1, MBP, MBTPS1, MCRIP1, MCTP1, MCU, MCUB, MDFIC, ME3, MED12L, MED13L, MED25, MED4, METAP1D, METTL15, METTL6, MFN1, MGAM, MGAT5, MICAL2, MICALL2, MICU1, MIER1, MIER2, MIF4GD, MITD1, MKLN1, MLLT10, MMRN1, MMS22L, MNAT1, MNS1, MOB1B, MORF4L2, MOSPD3, MPZL1, MR1, MRAS, MRE11, MRPL1, MRPL16, MRPL30, MRPL45, MRPL47, MRPL58, MRPS14, MRPS16, MRPS22, MRPS24, MRTFA, MSANTD3, MSI2, MSL1, MST1, MTHFD1L, MTMR4, MTOR, MTR, MTRR, MTSS1, MYCBP2, MYL12A, MYO15B, MYOM1, MZF1, N4BP2, NAA25, NAA50, NAP1L1, NAPG, NARS1, NAV1, NBAS, NCF2, NCOA7, NCOR1, NDC80, NDUFAF5, NDUFB3, NDUFB4, NDUFB5, NEK11, NEK7, NF1, NFE2L2, NFIL3, NFKBIA, NINJ2, NKIRAS1, NME7, NOA1, NOAZFP, NOP16, NOP2, NPAT, NPM3, NR1D2, NR1H3, NRDC, NREP, NRP1, NSA2, NSF, NSMCE2, NSUN6, NT5C2, NT5DC1, NT5E, NUCB2, NUCKS1, NUDCD1, NUDT5, NUDT7, NUF2, NUFIP1, OBSCN, OGFOD2, OGG1, OLFM4, OLIG1, OSBPL3, OTUB2, OTULIN, P2RX7, PACSIN2, PAFAH2, PAK1, PALLD, PAM, PAN3, PAQR8, PARD3, PBLD, PCNX1, PDCD4, PDE3B, PDE4A, PDE4B, PDE4D, PEAK1, PEX13, PEX14, PEX3, PFKM, PGS1, PHB1, PHC2, PHF20L1, PHF21A, PHF8, PHLPP1, PHTF2, PICALM, PIGL, PIK3AP1, PIK3CB, PIP4K2A, PITPNC1, PKIG, PKM, PLA2G4A, PLAC1, PLAU, PLAUR, PLB1, PLCG2, PLCL2, PLEKHG3, PLSCR1, PLXNC1, PMAIP1, PML, PNISR, PNPO, POFUT4, POLR1B, POLR2B, POLR3B, POM121, POU2F1, PPCDC, PPIF, PPM1L, PPP1CB, PPP1R2, PPP1R21, PPP2R2A, PPP2R5A, PPP2R5C, PPP2R5E, PPP6R1, PRAG1, PRCC, PRCP, PRDM1, PRDM10, PREPL, PREX1, PRKAB1, PRKCA, PRKCZ, PRKDC, PRKRIP1, PRPF18, PRPF31, PRPSAP1, PRPSAP2, PSD3, PSIP1, PSMA3, PSMC5, PSPH, PTAFR, PTBP3, PTEN, PTER, PTGER4, PTGES3, PTK2, PTK2B, PTPN14, PTPRE, PTPRG, PUS10, PXK, QDPR, RAB11FIP2, RAB1A, RAB27A, RAB27B, RAB31, RAB35, RAB3GAP1, RAB5B, RACGAP1, RAD51B, RAD9B, RALGAPA2, RALGPS1, RANBP10, RANBP17, RANBP9, RAP1B, RAPGEF1, RAPGEF6, RASAL2, RASL11B, RASSF5, RBM14, RBM14-RBM4, RBM22, RBM28, RBM38, RBM6, RBMS1, RBX1, RC3H1, RCBTB1, RCC1, RCC1L, RCSD1, REEP3, RELL1, RELT, REST, REXO2, RFTN1, RFX3, RGS1, RGS5, RHOH, RHOQ, RIN3, RLIM, RNASEH2B, RNF10, RNF11, RNF123, RNF145, RNF169, RNF214, RNF24, RNF41, RNFT1, RNLS, ROBO1, ROPN1L, RPGRIP1L, RPIA, RPL10A, RPL11, RPL15, RPL18A, RPL22, RPN1, RPS14, RPS26, RPS8, RPTOR, RREB1, RSBN1, RTEL1, RTN4, RTTN, RUFY3, RUNX2, RUVBL1, RWDD4, SAMD13, SAMD8, SAP30BP, SASH1, SAV1, SCARB2, SCCPDH, SCFD2, SDAD1, SDHAF3, SEC22B, SEC23A, SEC23B, SEC24C, SEMA4D, SEMA7A, SENP1, SERPINB1, SETD5, SFMBT2, SFXN5, SGK3, SGMS1, SGO1, SH3KBP1, SH3PXD2A, SHH, SHQ1, SIAH1, SIK3, SIPA1L3, SIRT4, SKA1, SKIL, SLA, SLAIN1, SLC16A10, SLC16A14, SLC16A5, SLC16A6, SLC1A3, SLC1A4, SLC20A1, SLC25A13, SLC25A19, SLC25A36, SLC2A3, SLC2A5, SLC30A1, SLC35A5, SLC35B3, SLC39A10, SLC45A3, SLC4A1AP, SLC51A, SLC52A3, SLC66A3, SLC7A2, SLC9B1, SLCO2A1, SLCO3A1, SLCO5A1, SMAD1, SMAD2, SMARCAL1, SMARCD2, SMC2, SMC3, SMIM26, SMNDC1, SMYD3, SNAPC3, SND1, SNRPB, SNRPF, SNTB1, SNUPN, SNX16, SNX17, SNX5, SNX9, SORL1, SOX4, SPAG8, SPAG9, SPECC1L, SPINK2, SPOP, SPRED2, SPRTN, SPTLC1, SPTY2D1, SRD5A3, SREK1IP1, SRGAP2, SRGN, SRP72, SRPK1, SSBP1, SSR1, ST3GAL1, ST3GAL2, STAG2, STAT6, STAU2, STIMATE, STIMATE-MUSTN1, STK17B, STK32B, STK38, STK4, STOM, STOML1, STON2, STRN3, STX18, STX6, SUFU, SULT1C2, SUPT7L, SUSD6, SVIL, SVOPL, SYT1, SYTL3, TAF12, TARS2, TARS3, TBC1D1, TBC1D10A, TBC1D14, TBC1D2B, TBC1D5, TBCC, TBCD, TBL2, TCF20, TCF7L2, TEC, TENT4A, TENT4B, TENT5A, TENT5C, TET2, TFPT, TFRC, TGDS, TGFBR2, TGM5, THEM6, THRAP3, TIAM1, TIMM21, TIMMDC1, TIPARP, TK2, TLE3, TLE4, TM9SF1, TM9SF2, TMA16, TMCC1, TMCC2, TMED10, TMEM101, TMEM115, TMEM123, TMEM126A, TMEM131L, TMEM14C, TMEM170B, TMEM18, TMEM182, TMEM242, TMEM41B, TMEM60, TMEM71, TMTC4, TMX4, TNFAIP8, TNFRSF10B, TNFSF9, TNK2, TNKS2, TNPO2, TNRC6C, TOB1, TOMM40, TOR1AIP2, TOX, TP53BP2, TPP2, TPR, TRAPPC9, TRERF1, TRIM37, TRIM7, TRIO, TRIP11, TRIP4, TRPS1, TSC22D3, TSFM, TSG101, TSHZ3, TSPAN18, TSR2, TTC13, TTC21B, TTC33, TTC5, TTC7B, TTI2, TTK, TUT1, TUT7, TXK, TYK2, TYW3, UBAC1, UBAC2, UBAP1, UBE2E2, UBE3C, UBL3, UBQLN4, UGGT1, UGP2, USP16, USP24, USP44, USP47, USP5, USP54, UST, VAPA, VAT1, VBP1, VIPAS39, VMP1, VPS13B, VPS28, VPS29, VPS51, WAS, WASF2, WASF3, WBP1L, WDR20, WDR36, WDR55, WDR70, WDR75, WDR83, WDR83OS, WDR89, WEE1, WIPI1, WIPI2, WNK1, WWOX, XBP1, XPNPEP1, XXYLT1, YIPF2, YPEL2, ZBTB5, ZC3H13, ZC3H8, ZC3HAV1, ZC3HC1, ZC4H2, ZCCHC9, ZDHHC14, ZDHHC18, ZDHHC23, ZEB2, ZFAND6, ZMAT3, ZMIZ1, ZMPSTE24, ZMYM1, ZMYM4, ZNF165, ZNF22, ZNF221, ZNF302, ZNF367, ZNF391, ZNF436, ZNF438, ZNF451, ZNF516, ZNF529, ZNF608, ZNF609, ZNF670, ZNF687, ZNF692, ZNF791, ZNF804A, ZNF821, ZNF827, ZNRF1, ZNRF2, ZSCAN12, ZSCAN20, ZSCAN23
